Paper: PMC5295699
Gene lists read by software from the paper's tables and supplementary files (Rummagene). Names were converted to human gene symbols, whatever the organism studied; row order is not kept.

Column: pntd.0005330.s008.xlsx-matchesMotifs_motif1_HomoSapien-geneName
Caption: of proteins that were found to contain one of these motifs is presented in **S2 File**  List of proteins from O. volvulus, Brugia malayi, Homo sapiens, Wuchereria bancrofti Plasmodium falciparum, Acylostoma duodenale, Ascaris lumbricoides, Necator americanus, Toxocara canis and Trichuris trichiura containing one of the O. volvulus motifs.(XLSX)  Click here for additional data file
Genes (141): ACO2 ACOX2 ACSL5 AHCTF1 AKR1B1 AKR1B10 AKR1B15 ALDOB ANKRD31 ANXA9 AP1B1 AP2B1 APOB ARHGEF1 ASH2L ATOSA BBX BECN1 BIVM BIVM-ERCC5 CACNA1A CACNA1E CARMIL3 CBX2 CC2D2A CCDC88B CDH1 CDH26 CGAS CHKB CLIP3 CMYA5 CNTN6 COG7 CPAP CPSF1 CPXM2 DCBLD2 DCTN5 DNAJA1 DYNC2I1 ESYT2 FANCD2 FARSA FBXL19 FGF13 FILIP1 FRY GALNT6 GIGYF1 GLI1 GNAS HUWE1 HYCC2 IER2 INPP5D IRAK1 ISM2 ITGA6 KANK3 KCNJ4 KHDRBS3 KIF5A KIF5C LAMA3 LAYN LDB2 LONP2 LRRC37A LRRC37A2 LRRC37A3 LSMEM2 MAGI1 MAP1B MCM3 MED13 MICAL3 MMP26 MUC4 MYL6B MYOC NFATC1 NIPBL NPIPB11 NPIPB15 NPIPB3 NPIPB4 NPIPB5 NPIPB6 NPIPB7 NPIPB8 NPIPB9 OPN4 PATL2 PCARE PCDH15 PCYT2 PHRF1 PIH1D1 PKN1 PLPPR4 PNN PPP1R15B RAB36 RPS6KB1 RTP3 SDC3 SFSWAP SGK2 SINHCAF SLC5A2 SNAPC4 SNX19 SORCS3 SOS1 SPTBN1 STARD10 TACC2 TBC1D25 TENM4 TET2 THOP1 TIAL1 TLE2 TPD52 TRIM66 TRRAP TSNARE1 TSPOAP1 TTC38 URB1 USP19 USP32 VSIG1 WNK2 YJU2B ZBED8L ZDHHC9 ZFHX3 ZNF202 ZNF598

Column: pntd.0005330.s008.xlsx-matchesMotifs_motif2_HomoSapien-geneName
Genes (48): ANKRD11 ATRX BAZ2B CEP43 CHML CLNK CNGA2 CNOT1 COA7 CSMD3 DCDC1 DHX38 EPB41L2 FREM1 GPATCH3 KDM1B KLF11 LEO1 LGALS4 MBD5 MISP MMRN1 MUC3A MUC3B PELP1 PHACTR2 PHLDB2 PMM2 PPFIA4 PRDM7 PRDM9 RNF31 RXYLT1 SAMD4B SCARA5 SETD9 SIRT3 SLC6A1 SPATA13 ST18 TARS1 TARS3 TENM2 TOP2B TOR1AIP1 TRPM6 ZNF517 ZNF782

Column: pntd.0005330.s008.xlsx-matchesMotifs_motif3_HomoSapien-geneName
Genes (16): ARFGAP1 BTBD8 CENATAC DYNC2H1 FEM1C KIF20B MARF1 MCPH1 MECOM MED29 NFASC PRDM16 PTCH2 SHOC2 UBR5 ZPLD1
